Gene lists read by software from the paper's tables and supplementary files (Rummagene). Names were converted to human gene symbols, whatever the organism studied; row order is not kept.

Genes (22): ASXL1, BCOR, CALR, CBLC, DNMT3A, FLT3, GATA2, GNAS, IDH2, JAK2, KRAS, MPL, NPM1, NRAS, PIGA, RARA, RB1, RUNX1, SF3B1, SRSF2, TET2, TP53
Column: BLOODA_ADV-2025-018389-mmc1.pdf-3-Unnamed_0

Paper: PMC13546896
